Paper: PMC9158511
Source: Rummagene, which extracts columns of genes from supplementary tables. Genes are given as human symbols even where the study used another organism, and not in the table's order.

Column: v1.xml-Table_1-Symbol
Genes (38): AHNAK, BDP1, CALR, CEP135, CMTM7, COX7C, DEK, DIDO1, EIF3A, ERAP2, GON4L, HSD17B4, IDH1, IFFO2, IFRD1, IQGAP2, LCOR, MSL2, MUC12, NRDC, NUCB2, NUMB, NXF1, PARP2, PHF20L1, PLAC8, PPHLN1, RAD21, RBBP6, ROCK2, RPS3, SCP2, SP100, SPINDOC, TSPYL2, TUT4, UBE2L3, YLPM1
